Paper: PMC7394334
Gene lists read by software from the paper's tables and supplementary files (Rummagene). Names were converted to human gene symbols, whatever the organism studied; row order is not kept.

Column: 12859_2018_Article_2395.nxml--Genes
Caption: Alvocidib, AT7519, BMS-**3**  Genes identified as being targeted by compounds shown to have a dose-dependent activityCDK5RAP1CDK9CDK4CDKN1BCDK19CDKN1ACDK8BRD4HSP90B1
Genes (9): CDKN1B CDK9 CDKN1A CDK5RAP1 HSP90B1 CDK4 CDK19 CDK8 BRD4

Column: 12859_2018_2395_MOESM4_ESM.xlsx-Sheet2-1595_genes_included_in_Single_Gene_Perturbations_from_GEO_up
Caption: unique genes are listed in Enrichr (the full list is available in Additional file **4**)  1595 unique genes are listed in Enrichr. (XLSX 31 kb)
Genes (863): APP TCF4 APOC3 FBXO7 MYC LAIR1 ALAS2 TP53 SOD2 HMG20A ARC INSM1 TWIST2 TAB3 PFDN2 MBOAT2 IL33R IGF1R PALMD SCNN1G DDR1 SOD1 RARRES1 ATP5MC1 OXCT1 EIF3E GK5 EDNRB LGALS3BP MMADHC CBFA2T3 PPARGC1A ZBTB38 TBK1 B4GALT6 ESRRA SFR1 SLC25A5 SIN3A RND3 NLRP3 COMMD3-BMI1 NFYC CABIN1 PCDH1 MAP4K5 PDGFRA STK33 CAVIN3 SON ZNRF2 SEC23A RPIA NDUFA1 IL13RA1 PDPN ALDH1A3 KDM1B NR2C2 YY1 LMNA SOX2 PCDH12 DCAF1 ETS1 PBRM1 STAT1 HNF1A PLAAT5 ATRAID SH3KBP1 BRAF CREB1 ZWILCH ATR VAMP7 TM6SF1 RXRA RBBP8 ITGB2 GATA3 EIF1AY MAT2A GTF2B HSD17B11 ATP1B3 AUTS2 SDC1 ADRB1 CDC73 UTP20 DENND4B IFNL3 HIF1A ABCF1 ERBB2 STEAP2 DCTN3 TRIM26 B2M PROC YAP1 ITGAM PPP2R1B CDH1 KDM6B CIMAP1B NCSTN RRM2B STEAP1B NUPR1 POLR2M NR1D1 DYNLRB1 TET3 IL2 HAUS1 TBC1D15 PCGF2 SMC3 PNMA8A TLR2 TPT1 TGFBI HIPK2 GM2A NPM1 TBX15 HAAO PPIB SLC7A11 DCAF11 P4HB AVPI1 MIF NR1I2 NR3C1 LRIG2 STAT2 AGXT WT1 KDR COL8A2 RESP18 ZDHHC7 AKAP12 POLB BCAS2 MAP3K7 RPS3A SRP14 EZR ORM2 NOTCH3 TRAPPC13 KLF13 E2F1 CDK8 ETS2 SIRT1 FHL1 PSCA TRIM21 DBX1 ZNF177 CTNNB1 PIAS1 ZNF750 LOXL2 IFITM1 CFAP45 TLL2 SLC44A2 BCAR1 CLDN7 PAX5 UBB EPHX1 TAL1 PTHLH TEKT1 FAM167A HSH2D IRAG2 ATP5MC3 DYNLT2B RNF17 NRK TET2 CYTH2 LRP11 OTC GOLGA8A VDR ATP2B1 IRF3 ESR1 HEMGN CHCHD2 VDAC2 PCOLCE2 MED12 PCNP CLEC1B EIF4A2 LSS PPM1N LBP STAG2 CTNNAL1 IGF2BP2 NBR1 CCT7 TTC5 BST2 DUX4 SERF2 CFAP20 BMI1 RPL35A SMARCB1 SOX11 HMGB1 CEBPG CYTL1 CXCR4 COP1 CD24 COX7A2 LGI1 WEE1 TCEA3 CITED1 NOTCH1 DNAJC22 DTX1 TARDBP ZIC1 LIG1 CFTR CEBPD SSBP2 FBLN2 NCOR2 POLI PDGFRL MECOM POU2F1 CCN1 CAT SNCA MTDH RNF10 SOX4 UBR5 KDM4C TNKS LMO3 TST SRF COL5A2 BRD4 RAB15 KLF2 CLN3 RAD21 CHRNB1 BRCA1 TP63 DOT1L IRF5 RSPH9 TERT ACTL6A BAHD1 FBXO5 MTRF1 EIF3F SMPDL3B CST3 CREBBP NOL8 UPF1 MYH11 PIK3C2A PIN1 FTO SCARA5 TOP2B TYK2 YBX1 CCDC91 H3-3A SOST CLOCK CCL3 SCARB1 IKZF1 ZFX DIP2B ARID1A ACTC1 CHRNA1 GNAI1 KIT LAMP3 JAK2 DUS4L POU5F1 BNIP3 RBMX ISY1 EIF4A3 KRT34 CHSY1 CNN2 TET1 EHMT1 FOXM1 CASP2 CHCHD1 AGO1 LSM14B VAPA TRIM33 NRGN UBE2E3 SLC24A4 SNAI1 NCKAP1 SP1 AMER1 SEL1L3 IGF1 SRM AGR2 SLC25A24 H2BC12 LILRA5 H2AZ1 BLID PDE1C ZHX2 LPL SPDEF CLDN1 LLGL1 H2AC15 NOSIP UBXN10 CLDN5 USF1 EFNA1 NDUFV3 GAGE12I CXCR6 COMMD5 WDR7 PGRMC1 PARK7 SPAG6 PTMS IRS4 HECTD2 KITLG HNRNPU JAK1 MAP7D1 NRAS ERG FLI1 RAB13 DROSHA SCARB2 LONRF1 WHR1 FEM1C NOP58 SELENOT PI16 DCSTAMP KCTD12 PDGFRB SIRT6 RBP2 ABCD1 RB1 ALOX5AP GCG ZBTB37 RET DNAJB1 VCP LOX DLX4 SUZ12 PTPN1 LRP10 NR2F2 FLNB NUP107 ABCD3 ASB17 SUMO2 TREM2 CHEK2 CTSH DNMT3B SERPINI1 MSN PTPRC POC1B SNRK LITAF GSK3B TMEM225 HSP90AB1 SLITRK6 CBFB NFXL1 SYT4 TFEB MCAM MDFIC TCF12 NPAP1 STAT3 PSMB9 SOX7 H4C3 EPHB2 VIM PPARA SELENBP1 PUF60 WTAP PFKL CEBPA SPATA20 CDH11 PGM2 MKRN3 GRN GSK3A SLC4A7 ATP2A1 ABL1 DPP3 CSNK1G2 KRAS CAVIN4 GZMK HMGN5 SINHCAF TMEM245 E2F6 IFNAR1 TRIP13 SPATA33 UBA52 SYNE4 LSP1 IKZF3 EPCAM RARA FOXP3 DCTN1 NT5DC2 YWHAZ IGF2BP3 FGFR3 IGH KIF2B CXCL8 TRIM32 BMS1 CYP51A1 BUD31 TTN KMT2A HSPA8 ZIC4 PMP22 ANGPT1 AQP11 KDM5A VGLL4 YY1AP1 CPSF6 EWSR1 RPS24 TSPAN13 CLEC2B NR3C2 MED1 SMIM22 NT5E UQCC3 PSIP1 ZNF207 SH2D4A NPTX1 GAPDH GLRX5 SREK1IP1 GNAZ RBM7 CHCHD10 EGR3 PTK7 PPME1 SYNCRIP PDIA3 TOMM70 PTGS2 MUC1 MYO9B THRA ARRB1 ZNRF1 EP300 B3GNT7 PLK1 SFPQ NEXN GLI1 TMEM258 PIR TSLIG3B RRM2 TFF1 HSPA1A PIK3CD MAB21L2 RASGRP3 HCST FOLH1 TMEM230 BATF DOCK4 DENND2D CCND1 HNF4A MLPH SQSTM1 SCML2 PCNA PBXIP1 EOMES SLC47A1 DEGS1 NDRG2 FKBP10 PDE5A OTX2 IDH3A CXCL5 FOXL2 DYNLT1 VPS36 SNED1 PRR5L ARHGAP21 HMGA2 IL11 HNF1B RRM1 FOXA1 YBX3 TFAP2C DCT TOX3 PDCD10 TCF3 STEAP4 MCM3AP SLC1A3 ZNF217 TNF EIF3D IRF9 NSD2 IL1B DCTN2 NFKB1 SELP FOXP1 TARBP2 NTRK3 SEPTIN7 EHMT2 SCYL1 HOXA9 ALKAL2 RNF40 TAF7 MAPK1 XIAP ERBB3 TAF1 ARHGDIB LAMC2 NOD2 DSTN SMARCD1 MECP2 NEUROG1 UBE3A KDELR3 TRPM7 TXNIP PIK3CA CNNM1 COLEC10 STAU1 RNF14 RAB6A DCTN5 TRAF6 EPAS1 SNRPA1 IKBKB SALL4 HHIPL2 FOXJ1 ITK THRB BLNK INSR EPHA4 SCG2 JAG1 HSF1 BCL6 MAT2B TRB VDAC3 JUND OPTN POLR2G FOXO3 CDK4 KRT77 S100PBP RAF1 NET1 AR KDM3A NANOG SREBF2 PAGE5 SHISA5 HDAC1 CAPN7 BCL3 FBLN5 COX7A1 PBLD ZNF658 HACD2 PPRC1 LRRK2 ZMPSTE24 PTEN MMP7 SPC25 NR4A2 NFE2L2 SCGB2A2 RELA BMAL2 CCAR2 SYK GREM1 CCL7 ARHGAP29 GPLD1 POLR2L SDC3 OLR1 FANCD2 APOC1 RRP1B CCDC146 FH KDM2B MED19 OGT NASP POU1F1 CHRNA9 RECK AATF PURA PARP2 STAT6 THSD1 GFOD2 POU3F3 CYP24A1 PLEKHH1 ADAMTS1 USP18 CCDC47 CIITA SOX17 SHCBP1 KMT2D ATM IL6 TP53BP1 PRSS2 ALDH1B1 PLA2G12A RNF185 MYB RAB12 NPPA FMR1 NFE2L1 DDIT4 PRLH ENPP2 IRF4 TIE1 XBP1 RASGRF1 HCK TFPI HNRNPA1 ARHGDIA THOC1 CDK9 HCFC1R1 ARF1 SMARCC2 TTR DAD1 TGM2 IRF8 MBL2 ISG20 TNIK REST RPS4X NCOA1 NELFE ERO1A IRF1 AXL MAPK7 CHEK1 THOC5 SYNE3 WNT1 AURKAIP1 IRX5 FBXL12 KLF5 SSRP1 ELK1 LEF1 RBM3 MAPK3 OSTC HDAC9 DDX21 SYT16 ACTG1 IDH2 MYLK3 SUMO4 SKIC3 BCOR RSRP1 ATP2A3 PAX3 MELK NR5A2 ZNF148 PRKN ZXDC CFAP210 EVA1C DMKN SASH1 MAPRE2 LEPROT CRMP1 MAML1 LIMCH1 KLF4 CHMP2B SP3 SLIT3 ZNF395 DNMT1 RPL23A CCT6A RNF2 OTUB1 YY2 BST1 TCF7 NME2 PADI4 TRIM28 HS3ST2 PNLIP CCDC34 CDK19 PERP PLAG1 BRMS1 MTFP1 SCYL2 HLF MS4A1 CPXM1 HDAC2 SUMO1 KRT80 HHLA1 IPMK BAP1 TYROBP PKHD1L1 NFKB2 CHCHD3 FKTN MAP3K1 NPTN FGFR1 EGR4 RUNX1 HIRA SEPTIN9 SLC1A5 CTTNBP2NL ALK MSX1 H2BC13 CD44 TBCA PRADC1 CD300LD CD96 MTCH1 DDX1 MRPS27 ATP6V0C LRIF1 EZH2 EGFR COCH DHTKD1 WDR93 TGFB1I1 CHCHD7 IRF7 TIAM1 RAP1A ACADVL

Column: 12859_2018_2395_MOESM4_ESM.xlsx-Sheet1-195_genes_commonly_predicted_as_compounds_target_genes_for_13_cell_lines
Caption: unique genes are listed in Enrichr (the full list is available in Additional file **4**)  1595 unique genes are listed in Enrichr. (XLSX 31 kb)
Genes (192): JAG1 GFAP SRF PPARG BTK MAT1A FGFR3 MAPK1 KSR2 ZNF217 KDM6A EGFR DLX4 INSM1 ONECUT1 NOTCH1 APC SHANK3 GHR OGT ARID3A SYK ZNF750 NRAS IL10 LRRK2 ESR1 VHL IRF7 TFEB POU1F1 APP TCF12 ABCB4 BMI1 SOX4 ATM LMNA TRIB1 DICER1 CHRNA4 PRDM16 ZFP36L2 SDC1 MEF2A ZMPSTE24 MUC2 CD24 NR2F2 HTT CSTF2T TBK1 NEUROG3 RNF185 ABCA1 CTNNB1 SCD ING1 STAU1 GATA1 DYSF FLI1 IRF1 SOX2 KDM1A DMD RB1 SIRT1 RELA IL1RN RUNX1 NRF1 BRAF IGF1 SYNCRIP TSC1 PCDH12 ALK SGK1 SQSTM1 NRL KMT2A PRSS2 ERBB2 TP53 KDM1B HNF4A SRC MYB GATA4 HOXC13 TMOD3 ADRB1 TGFBR1 LAMC2 JAK2 MYC BRMS1 PSIP1 IDH2 PARK7 NR4A2 CSTB RAF1 PKD1 HIPK2 MET NFKB1 IRS2 GPLD1 DROSHA CTLA4 INSIG1 MAP2K3 SINHCAF SOCS3 GSK3A MAP2K4 ACVR1 FMR1 TET1 MECP2 HDAC2 UPF1 INSR MAPK7 ZFX KDM4C SMARCB1 PPARGC1A GSK3B GAPDH DUSP1 MBD2 FGFR1 XIAP TFRC E2F4 NLGN3 STK11 BRCA1 TFAM MECOM HES6 PPT1 NR2C2 AIRE THRB KRAS PSAP AMER1 STAT3 MAPK8 FTO E2F1 FH PRKACA LEP GADD45A NLGN1 NFIA TRPM7 KLF1 AKT1 EBF1 ERBB3 MYCN PTEN PRKN TCOF1 KLHL40 PIK3CA PFKL CDK4 COMMD5 CFTR RYBP CLDN16 PIAS1 FOXM1 CAVIN3 RP1 POU5F1 HDAC9 RBBP8 KLF4 ZFP42 SIRT7 KSR1 WT1 RIF1 SUZ12

Column: 12859_2018_2395_MOESM4_ESM.xlsx-Sheet3-146_genes_out_of_genes_whose_associated_dose_dependence_was_identified_for_any_of_13_cell_lines
Caption: unique genes are listed in Enrichr (the full list is available in Additional file **4**)  1595 unique genes are listed in Enrichr. (XLSX 31 kb)
Genes (143): ABCA1 KSR1 PRKN NOTCH1 GFAP ATM RNF185 IDH2 BRMS1 SQSTM1 KMT2A ABCB4 SYNCRIP THRB MYB ADRB1 DYSF DROSHA SOX2 RIF1 PTEN GADD45A TCF12 MECOM PARK7 MYCN GATA1 MAT1A SMARCB1 DLX4 IRS2 CD24 RBBP8 LEP LAMC2 SIRT1 NRL ONECUT1 SOX4 DMD HES6 ZNF750 POU5F1 MEF2A SDC1 SINHCAF VHL NRAS ZFP42 STAU1 KSR2 UPF1 ING1 KLF4 INSM1 IRF7 CLDN16 DUSP1 DICER1 AIRE NR2F2 ZNF217 BMI1 ZMPSTE24 SCD IL10 PFKL MECP2 RP1 GAPDH TRIB1 MBD2 NEUROG3 TRPM7 GATA4 TMOD3 NR4A2 MUC2 NLGN3 FLI1 HNF4A GHR CSTB INSIG1 IGF1 WT1 RUNX1 JAG1 PSIP1 KDM4C TFAM ZFP36L2 FH NLGN1 PPARGC1A KDM1B KRAS FMR1 KDM6A SOCS3 PRSS2 TSC1 PPT1 PSAP FOXM1 NFKB1 PCDH12 TET1 KLF1 EBF1 HDAC2 LMNA IL1RN TFRC NRF1 FTO TCOF1 MYC OGT SIRT7 GPLD1 CTLA4 POU1F1 RYBP TFEB PIAS1 SUZ12 PRDM16 KLHL40 AMER1 CAVIN3 CSTF2T KDM1A SHANK3 NFIA HOXC13 PKD1 COMMD5 CTNNB1 ARID3A ZFX NR2C2 IRF1

Column: 12859_2018_2395_MOESM5_ESM.xlsx-gProfiler-p-value
Caption: The information about these 19**5**  Details of the GO term enrichment list. (XLSX 132 kb)
Genes (868): ZNF217 EIF3F PCGF6 EED MSI2 EIF2AK3 TLR2 MYD88 GAPDH SLC1A5 MAT2B EZR ZFP36L2 MTCH1 HIRA TGFBR1 STUB1 NR2E3 KDM1A DNMT3B CALR KAT5 RNF40 TRIM33 CLEC2B TNKS HES6 EP400 IDH3A BCL3 EP300 SCD RAF1 STAT6 DOCK4 KMT2A SREBF2 CCAR2 NPM1 H3-3B NFATC3 CITED1 PML MBD1 CD24 IL1B NRF1 STAU1 TWIST1 ADAM17 BAP1 SKIC3 BRMS1 HECTD2 PSAP GATA1 MAPRE2 NEUROD1 MYBL1 GHR ARHGDIB DPP3 CYFIP1 MAP2K7 MAPK14 E2F2 NFIX HTRA2 NOD2 TRAF3 E2F8 NR1I2 MAML1 CBX3 CTNNAL1 ILK BRD2 GFAP CHEK2 TAF7 ABCD3 UTRN RORA INSIG1 SMAD3 NCOA3 PPRC1 IL33R DCTN2 ADRB1 RARA ING1 BCL2 GNAZ YY1AP1 DLX4 MUC2 SALL4 AATF ATP1A1 LOX ZMPSTE24 CEBPD MAP2K4 JUN FLI1 DOT1L WT1 ADRB2 NCOA2 SPAG6 LIN28A HSP90B1 HNRNPA1 BCOR TFRC APC CFTR SIRT3 CCND1 DMD TNFSF14 HIF1A FOXO1 CITED2 ZNF207 THOC1 PIK3CA SSRP1 IRS4 PSIP1 OGA TRIB1 TAL1 XIAP APP DDX1 DUSP1 TRIM21 INSM1 PPARG ABCF1 NR2C2 REST HDAC2 SH2B3 MED23 IRS1 ERBB2 CRMP1 LPL KLF15 FGF21 KEAP1 PLAG1 LIMCH1 CABIN1 SUMO1 STAT2 AVPI1 PADI4 SRF CSNK1G2 THRB DDB1 KDM2B RBMX SOX7 BMPR1A SEC23A DMKN PTPN1 DES VHL ABL1 STAT3 YAP1 HMGA2 SLC4A7 POLR2L EWSR1 ATR HDAC1 NOTCH2 FABP5 APLP2 CLDN16 KLF3 PLA2G12A MNAT1 TWIST2 PIAS1 LEF1 PARK7 FOXP1 HIPK2 SMARCA5 GLI1 PPARA TET1 LGALS3BP GPLD1 IKZF1 SNAI1 SYNE4 EGLN3 TFEB BMAL1 RICTOR PURA LONRF1 MSTN NPC1 IKZF3 SNRK CAVIN3 LMX1B MYOD1 CHEK1 CAV3 NOTCH1 AR ESRRG RNF2 ACTL6A MRPS27 TGFBR2 MET CCDC47 DDX21 TXNIP FANCD2 P4HB SCYL2 DCAF11 PGR KDR BAHD1 VDR TP53BP1 RXRA NFYA ATF6 SRP14 BRWD1 CDK8 NR2F2 HDAC9 H2AZ1 NFKB1 TFPI CBX2 HSD17B4 TLR4 ETS1 PAX5 AGXT LSP1 NTRK3 TP53 SETD2 VAPA PTGS2 MAP3K7 GRHL2 FTO NFYC AKAP12 RBBP8 ACTC1 PSMC4 EPHA4 SMARCD1 IGF2BP3 COP1 DTX1 SLC25A5 YBX3 ATM SMARCC2 HRAS SIRT7 DYNLT2B OVOL1 TRIM71 SMARCA4 CTLA4 SGK1 ARID1A CAVIN1 VIM FHL1 CDK4 RIF1 TARBP2 NCOA1 PDIA3 NRAS TOP2B MAPK3 ESRRA EMD SINHCAF SEPTIN9 SMC3 NPTX1 PDGFRB JAK1 KLF2 ERG ACADVL AXL LRIF1 MOK FOXM1 FLNB CIITA BCAS2 NLGN1 CCT7 CLPP GFI1B OGT CHCHD3 ZXDC DENND2D SOX2 STK11 CBFA2T3 NR5A2 MTDH TXNRD1 PSMD14 B2M GTF2B CREBBP SNCA HTT TIA1 SHANK3 MAP2K3 RUNX1 SATB1 KLF1 CXCR4 SASH1 CDKN1B MRTFB AURKA GTF2I HDAC3 E2F1 EIF4A3 ELF4 CREB1 ELAVL1 PPP2R1B GATA4 NASP UPF1 FGFR1 CPSF6 TPT1 HES1 TAF4B KLF7 NELFE SPI1 RAG1 RING1 TRIP13 CHMP2B ZDHHC7 TSPAN13 ATF2 SYT4 ALK CDH11 CRHR2 AGER IRF3 MAB21L2 CAVIN4 NFIA APOD SIRT1 IFNAR1 ONECUT1 POU2F1 GRN PUF60 AGO1 NPPA CCN1 YWHAE IGF2BP2 MSN PIN1 IRF8 UBR5 AKT1 APOC3 MED12 COMMD5 THOC5 MAPK8 FOXA1 EHMT1 HCFC1R1 GADD45A RB1 PIK3CB NBR1 TCF4 TFAM TSC1 BCAR1 NFE2L2 USF1 JUND POLR2G PINK1 GNAS PTPN2 TAB3 RSRP1 MAP7D1 HEY2 OPTN TCF3 BST2 NFKBIA RNH1 H2BC13 OXCT1 DCTN1 PRMT6 RPL23A TGM2 TSLIG3B ROCK1 VDAC3 POLI BRCA1 BMS1 HSPA9 PRSS2 LAMC2 MUC1 AP1B1 PSMB9 PDSS2 TGFB1 MBD3 RP1 NSD2 SMAD4 TTC5 GYS1 KLF4 DROSHA POR SRC NCKAP1 NFYB HSPA1A COMMD1 TRIP12 ALDH5A1 DHCR7 CYTH2 PPARD ATXN7 MYO9B ITK MYC SMCHD1 PCNA ESRRB YWHAZ DEAF1 CLOCK TNF CDK19 ZNF750 IGF1R SETDB1 CFAP20 YY1 HEMGN CASP1 EIF3D GIMAP4 BLNK PLK1 ACHE SOX4 FHL2 MBD2 NFKBIZ CAPN7 ELK1 NT5E GLRX5 RRM1 GMNN SCML2 TFAP2C GNAI1 TRIM26 UBXN10 KIT FOXD3 MECP2 PTMS PTEN HSP90AB1 PDX1 RYBP ATP2B1 DCTN3 FBXO7 IGF1 ZFP36 ARHGDIA HSPA8 NOS3 BMI1 PRKACA TADA3 PEBP1 IL10 PPARGC1B STAP2 ETS2 TYROBP PGRMC1 RPS24 SUZ12 APPL2 SDC1 RNF185 ARRB1 E2F3 FGF23 TAF1 PRDM16 PAX6 ERBB3 RPTOR CD44 NOTCH3 DNAJC7 CHCHD2 STAG2 PRKCZ HLF KDM6A TSC2 XRCC5 PHGDH PCDH12 TMOD3 EPAS1 TBK1 MYB LAIR1 AIRE TFF1 KDM5A TCF12 CAP1 SGPL1 EZH2 RBL1 TRIM28 TRIM32 GSK3A ZHX2 MAP3K8 H3-3A NFE2L1 CBFB TGFB1I1 ZNF148 AHNAK KDM4C MEF2A PNMA8A PRKCA MYH11 DNAJB1 JAK2 NUPR1 PLAAT5 ZFP42 TBC1D15 SCNN1G KCTD12 MYCN ULK1 LSM14B KLF5 IKZF4 PPIB SH3KBP1 ZBTB7B NDEL1 TGFB2 TRAF6 AUTS2 RBM7 PRKN PCGF2 MED1 ZBTB38 AMER1 GLIS2 ABCB4 IDH2 RAB13 UQCR10 PPME1 FOSL1 PBRM1 PPARGC1A ESR2 BCL11A DCAF1 HMGB1 FOXP3 LMNA FMR1 CXCL8 NLGN3 BMPR2 EGR1 SLC25A24 SOD1 OTX2 HMG20A EGFR BRD4 PDGFRA RPS6KA3 KSR1 EIF3E TET3 NT5DC2 EPCAM CAV1 BRAF XBP1 BTK BCL11B GATA3 NR4A2 BATF ABCA1 DYNLT1 ACVR1 ITGB1 ATP2A1 NR3C1 MIF ISY1 TOMM70 GSK3B MTRF1 IRF7 KLHL40 CSTF2T MEF2D HSF1 IKBKB DIP2B RASGRP3 KDM1B HAUS1 FH SON DYSF NRL IRF9 ACVRL1 PFDN2 DBI MAP2K1 PPT1 SOD2 POU5F1 NCSTN CAT YY2 VDAC2 EIF4A2 SYK SNRPA1 MTF2 SFPQ TET2 TARDBP FBXO5 RASGRF1 FGFR2 CDX2 MED19 MAP3K1 SUMO2 RBM3 SP3 ESR1 POLR2M SPDEF CEBPA NOP58 ZBTB20 RPS4X FGFR3 RAP1A EHMT2 TCOF1 ITPRID2 PRMT1 ARID3B ATP2A3 CCT6A SMARCB1 TRIM24 PFKL UBE2E3 MAT1A PLA2G4A NSUN2 AHR RPS3A PIR ATP1B3 KRT1 DCX RNF10 DDIT4 TMEM230 HDAC6 NACA IKBKG SYNCRIP NME2 ARHGAP29 SHCBP1 CDC73 CDK9 NR1I3 CDH1 TERT IRS2 GNB5 CHRNA4 KMT2D LRRK2 ARHGAP21 MECOM KSR2 PRDM14 YBX1 RRP1B RAD21 HIF1AN PYCARD IRF1 POU4F1 ING2 RET SIN3A PCNP INSR ZBTB7A ARID3A HOXC13 SOCS3 PRKAG3 ITGB2 UTP20 RRM2B TRPM7 NFKB2 PAFAH1B1 AGR2 MAPK7 ATXN1 BPTF HNF4A HCK GFI1 TIAM1 CST3 HSH2D ATRAID ACTG1 EPHB2 ALDH1B1 CHRNA9 HNF1A DNMT1 PRMT8 E2F4 NANOG RELA TYK2 PITX2 SP1 THRA PKD1 RND3 DBH ZFPM2 UBB NEUROG3 KRAS CTSH STK33 MAPK1 LEP SQSTM1 VGLL4 MYLK POU1F1 TAF7L NF1 LLGL1 PRMT5 NR0B2 PDK1 OTUB1 USP22 USP2 CTCF RBM15 SCYL1 ZFX ADNP IL1RN EBF1 ASH2L STING1 NUP107 MYOC TP63 FOXO3 DGCR8 AKT2 JAG1 CDKN1A MAT2A RNF14 CSTB CTNNB1 VCP TRPV4 WTAP BCL6 DICER1 BUD31 RRM2 SIRT6 MCM3AP STAT1 E2F6

Column: 12859_2018_2395_MOESM6_ESM.xlsx-Sheet1-TF
Caption: not fully adapted to the dataset analysed by Noh and Gunawan (see Additional file **6**)  A comparison with the dataset analysed by Noh and Gunawan. (XLSX 9 kb)
Genes (22): WT1 AHR KLF4 NR3C1 ESR1 XBP1 NFKB1 ESR2 HIF1A PPARA SREBF1 PGR RUNX2 PPARG TP53 VDR CREB1 YY1 NR1I2 JUN SP1 SREBF2

Column: 12859_2018_2395_MOESM7_ESM.xlsx-prob_id_to_gene-grn
Caption: The full list of inferred genes and predicted targets is available in Additional file **7**  Conversion of prob IDs to gene symbols. (XLSX 45 kb)
Genes (103): BAMBI GRAMD4 HMGCS1 PSMD2 ZNF395 NENF PXN PSME2 CAPN1 MCM3 CREG1 CCNB1 BIRC5 CEBPA PTPRK PXMP2 CLTC CSRP1 S100A13 FOSL1 HSPD1 CHAC1 MVP TNFRSF21 TPM1 AURKB SERPINE1 GAPDH GADD45A GLRX HSPA8 LAMA3 HLA-DRA NRIP1 IPO13 SUPV3L1 TIMM9 VDAC1 PHGDH FDFT1 NVL PUF60 CTSL MUC1 PMM2 CDKN1B HOXA5 ZFP36 ARNT2 RPS6 HSPA1B LSM5 NCOA3 UGDH CDKN2A ALAS1 H2BC12 JMJD6 CALU HIF1A DNAJA3 CIAO3 COL1A1 DNAJB6 INSIG1 CTSD DECR1 OXSR1 TLR4 RPN1 HSPA1A FHL2 PLS1 APP COPS7A TXNRD1 TUBB6 EIF4EBP1 TIMM17B PPP2R5E SFN CLIC4 STUB1 PGRMC1 CDKN1A DNAJB1 TOP2A CCNB2 CCNA2 USP22 UBE2C COG7 TSC22D3 NPDC1 NIT1 SHC1 BNIP3 CD44 TRIB3 DUSP4 DRAP1 MYL9 MYC

Column: 12859_2018_2395_MOESM7_ESM.xlsx-predicted_targets-Unnamed_0
Caption: The full list of inferred genes and predicted targets is available in Additional file **7**  Conversion of prob IDs to gene symbols. (XLSX 45 kb)
Genes (681): CDK5RAP1 ZNF217 ING1 BRMS1 KDR PLAGL2 SGPL1 DGCR8 HIF1A BCL11A FMR1 ROCK1 ZBTB20 TWIST1 MECP2 GRN CDK4 E2F3 LRRK2 IRAK2 PSAP CHEK2 MNAT1 CAVIN1 STAU1 PRMT6 AKT2 SPI1 TGFBR2 JAK2 NFATC3 OVOL2 NFKB1 STK11 MELK ACHE PIN1 RAF1 KLF9 MAT1A DROSHA OLR1 HDAC6 IKZF1 PMP22 GNMT TAF4B PRDM16 CLPP YWHAZ TFRC NEUROG3 ATP1A1 MAP3K7 SOX17 SETD2 EZR LIPE CHRNB4 TNF DNAJC7 NFYC EWSR1 FOXP3 KRAS CXCL8 IRAK4 ADRA2B HEY2 PPIF H6PD BCL11B SOCS3 STING1 ABL1 MECOM INHA AIRE SIRT1 SARM1 THOC5 PRMT5 PIAS1 TXNRD1 IDH2 HOXA9 NFYA USP22 MET LPIN1 HDAC9 CTNNB1 PDCD10 NCOR2 RBM15 TRIM33 RTN4 RARA PITX2 CEBPG B2M IGF1 MYOD1 BHLHA15 ABCB4 LEP EGFR DMD TFAP2C LLGL1 THRA IRF4 PRKACA TP53 HOXA10 TTN UPF1 EGR2 FFAR4 KLF4 WTAP PYCARD TRNP1 IRF7 RASGRF1 AR CLDN16 ATXN1 GHR TCF4 BCL6 AKT1 DUSP5 BMAL1 YWHAE GYS1 SYK ATR PAX5 ZFX MAP2K1 TRPM7 GATA3 CSTB HSF1 AATF ZFP42 TRIB1 RET IRF6 AHR TFPI DDIT4 RP1 PSIP1 ADRB2 IRF3 CREBBP ZNF148 SMAD4 RNF2 MAPK1 E2F1 CDK9 GSK3A MN1 ARID3A KMT2A BST2 SOX4 MIF TGFB1I1 MED23 NOS3 FOXM1 DDIT3 JAG1 UBB WNT1 DMRT1 ERG RNF40 PRKCZ ZMPSTE24 IGF1R BACH2 NOTCH1 SMARCA4 ZBTB7A ERO1A PCDH12 MSGN1 RNF185 PRSS2 GATA4 CD24 CCL3 IKZF4 GHRH PPIB HIF1AN HNRNPU EBF1 CHEK1 GFI1B ZNF395 NCOA2 CREB1 ARF1 NTRK3 EED NRL ALDH1A2 H3-3B RBBP8 SOX11 IRS2 XBP1 E2F2 IRF8 SLC39A13 TAL1 L1CAM TET3 AGR2 TP63 PRKAG3 IRF9 FOXA1 TOP2B HES6 IRF1 ADAM10 TRAF6 PFKL KDM1A SNRK GPLD1 RORA MSI2 DCX ADORA2B SHANK3 HMGN5 ZNF750 PSMD14 GFI1 MAP4K5 AQP11 TRB RPS6KA3 MAP2K7 EPHA4 TGFB2 DYSF COMMD3-BMI1 CLDN1 NFKBIZ MEF2D VIM APLN PPP1R1A IFNG CIITA NASP NPC1 SREBF2 DNMT3B ZXDC SNCA TFAM PARK7 FOXA2 TLR4 NLGN1 HSPB8 BPTF MED19 ALK BCAR1 DLX4 PLIN5 SON RARRES1 COP1 PAX3 TFEB SOX9 WT1 SDC1 MSTN CDH1 KLF1 PLA2G4A CEBPA PSMC4 HHLA1 DOT1L TREM2 ZNF658 TBK1 ONECUT1 PDPN NR2F2 TRPS1 MELTF NRG4 FLNB HIPK2 NPM1 CTLA4 NEUROD1 MAP2K3 SOD1 CDX2 BCOR CSTF2T CASP2 IL4 HMGB1 IL10 FOXO1 SNAI1 SP1 ACTL6A POR RB1 EMD APP DPP3 IKBKG GATA6 GATA1 RUNX1 IL1RN ATP7B ESRRA BNC1 NR1I2 NOD2 HTT TCF12 TCF7 TGFB1 PIK3CB KDM2B IRF5 HUNK HDAC2 CYFIP1 IFNB1 LAMC2 FTO PPRC1 ARID3B SGK1 CDK19 RYBP BCL3 PPARA CAV1 GAPDH TRAF3 MTDH FURIN ALKBH1 SMARCA5 NFXL1 MEF2A ZBTB38 OTX2 ATXN7 MCAM HCST OGA ARHGDIB APC HSPA9 CD70 SQSTM1 FLI1 DHCR7 KDM4C MMP10 BTK NR1I3 TSC1 EZH2 PRKN PTEN IRS1 TARDBP IKBKB PIR EP300 ETS1 MAP2K4 NRAS LRP5 PGR CHRNA4 PTPN2 PPARGC1A DOCK8 SMARCB1 HMGA2 MTF2 KLF5 MED12 NOTCH3 RAG1 SFTPC BRAF HTRA2 BMI1 HSP90B1 KSR2 JUN YY1 SST RIF1 ANGPT1 TNKS ITK ITGA7 RICTOR NR2C2 INSIG1 VGLL4 NFE2L1 ALDH5A1 EGR1 CAV3 POU2AF1 ADRB1 POU5F1 PPARG SPDEF NR4A2 INSR HDAC3 GFAP RRP1B CNR1 ATF6 VHL CBFA2T3 CDKN1A SIRT4 PDK1 TET2 FSHR EIF2AK3 VDR CFTR ZNF207 TLR5 HNF1A KCNIP3 ESRRG TRPV4 ELAVL4 S1PR2 ONECUT2 RAD21 CIDEC STAT1 GAST DMRTA2 PRNP DES FOXP1 ZFP36L2 DNMT1 MED1 PPARGC1B SIRT3 KEAP1 DCAF1 YAP1 ACKR3 DDB1 PAGE5 LMO3 IL1B PPT1 YY1AP1 IL2 BCL2 BRD4 IFNAR1 CXCL5 DBH KDM3A SP3 GSK3B H3-3A TOX3 PTPN1 IGHMBP2 AMER1 E2F4 PRLH BRCA1 B4GALNT2 ATM FH SRC ID4 ELF4 SOX7 LMNA SYNCRIP HNF1B POU1F1 KLHL40 SINHCAF FHL2 LAMA2 CAP1 STAT3 LITAF NSD2 TERT BAHD1 TYK2 SALL4 CLCN5 RPE65 NFYB NME2 EMX2 TRIM28 MSR1 S1PR3 TYROBP GADD45A STAT2 FGFR3 FOSL1 CBFB HES1 NFE2L2 MYB HSD17B4 IRS4 ZNRF2 PEBP1 MAPK7 CTCF UBR5 SLC9A3 NF1 MAPK8 HOXC13 IKZF3 MBD2 SOX2 CCAR2 HRAS DICER1 PDE6B SIN3A BAP1 ULK1 LHX1 FGF23 PIK3CA NRF1 NET1 JAK1 KSR1 NFKB2 TGFBR1 ACVR1 RBP2 ADNP CADM1 TCF3 MYRF YY2 SRF PINK1 ABCA1 AURKA ESR1 POLG NFIA PHGDH ERBB3 ALAS2 TIA1 DENND4B CXCR4 SETDB1 CDKN1B XIAP NR5A2 TMOD3 NOTCH2 ST6GAL1 MYC RELA CITED1 PCTP STUB1 CAVIN3 TWIST2 RAP1A CDK8 NACA TARBP2 TCOF1 CFAP45 BATF GLIS2 ITPRID2 MS4A1 OGT OVOL1 CDC73 ACADM PCGF2 AGER NR0B2 ERBB2 INSM1 KMT2D KDM1B COMMD5 GRID2 SUZ12 PDE10A KLF15 GTF2B CALCR CPSF6 ITGB1 CCND1 STK33 SCD FOXD3 KLF2 SMC3 TP53BP1 KDM6A DUSP1 LAMP3 IPMK MUC2 TMEM100 ESR2 NPTX1 RXRA H4C3 HDAC1 SOD2 TRIM24 HNF4A APOD PKD1 TET1 MYD88 STAP2 AKAP12 GMNN FGFR1 BMPR2 NLGN3 HOXB4 PTHLH ILK LEF1 CRHR2 WEE1 MAP3K1 NANOG THRB MYCN SIRT7 PAX6
